Paper: PMC11965926
Source: Rummagene, which extracts columns of genes from supplementary tables. Genes are given as human symbols even where the study used another organism, and not in the table's order.

Column: fimmu-16-1538301.nxml-Table_5-Category
Genes (11): CCL21 XCL1 IL6 CXCL12 CCL20 CCL19 CCL27 CCL28 CCL3 CX3CL1 CCL7
